Paper: PMC7043640
Source: Rummagene, which extracts columns of genes from supplementary tables. Genes are given as human symbols even where the study used another organism, and not in the table's order.

Column: mv-v26-76.nxml--Gene_alias
Caption: and 17,603 unique peptides. The top ten up- and down-expressed proteins are presented in **Table 2**  Top 10 differentially expressed proteins by iTRAQPNLIPALDH1B1CTRB2CHI3L1C3CLIC4SCDTFF2KRT75ENPP1KCTD12PRXL2AAPOA2FGF2GIGYF2HMOX1COTL1NUDCD2ARSANXF1
Genes (20): PRXL2A, HMOX1, FGF2, TFF2, CHI3L1, CLIC4, ARSA, ALDH1B1, NUDCD2, C3, APOA2, GIGYF2, COTL1, ENPP1, KRT75, PNLIP, CTRB2, KCTD12, SCD, NXF1
